Paper: PMC10624793
Source: Rummagene, which extracts columns of genes from supplementary tables. Genes are given as human symbols even where the study used another organism, and not in the table's order.

Column: 40199_2023_465_MOESM1_ESM.docx-0-Gene
Caption: were prepared using a customised QiaSeq Panel DNA (Qiagen), encompassing the coding sequence of **1**  (DOCX 15 kb)
Genes (12): SRC PIK3CA BRAF KRAS FIP1L1 STAT3 FGFR1 MTOR MAX TP53 KIT PTEN
